Paper: PMC6688198
Gene lists read by software from the paper's tables and supplementary files (Rummagene). Names were converted to human gene symbols, whatever the organism studied; row order is not kept.

Column: fneur-10-00835.nxml--NTF
Caption: conducted to examine the neuroprotective effects of these growth factors therapies in ALS patients (**Table 2**)  Clinical trials with growth factorsCNTFBDNFIGF-1G-CSFVEGFType of stem cellsNSCNPCMSCPBMCHSCMC
Genes (7): BDNF, CNTF, DCDC2, FUT1, MSC, NPC1, VEGFA
